Source: Rummagene, which extracts columns of genes from supplementary tables. Genes are given as human symbols even where the study used another organism, and not in the table's order.

Genes (7): MET, KRAS, ROS1, EGFR, RET, ALK, BRAF
Column: coc-47-291.nxml-TABLE_1-Gene

Paper: PMC11107893
